Paper: PMC13548113
Source: Rummagene, which extracts columns of genes from supplementary tables. Genes are given as human symbols even where the study used another organism, and not in the table's order.

Column: RAF-26-0032_supplementary_table_1.xlsx-Controls-Patient_ID
Genes (9): C12orf57 C2 C9 C6 C3 C5 SUPT20H C7 C4A
